Paper: PMC6446844
Source: Rummagene, which extracts columns of genes from supplementary tables. Genes are given as human symbols even where the study used another organism, and not in the table's order.

Column: JCB_201806065.nxml--Gene
Caption: (Biorad) and 0.4 µM forward and reverse primers in wells of 96-well PCR plate (**Table 1**)  RT-qPCR primersYAPTAZCTGFCyr61NUAK2ARHGAP28ARHGAP29GAPDH
Genes (6): ARHGAP28 ARHGAP29 CCN2 GAPDH NUAK2 YAP1
